Paper: PMC7608979
Gene lists read by software from the paper's tables and supplementary files (Rummagene). Names were converted to human gene symbols, whatever the organism studied; row order is not kept.

Column: pgen.1009078.s008.docx-0-S5_Table_Associations_of_telomere_length-associated_variants_from_Li_et_al_2020_with_autosomal_SCNAs
Caption: **S5 Table**  Associations of telomere length-associated variants from Li et al. (2020) with autosomal SCNAs.(DOCX)  Click here for additional data file
Genes (15): ZNF208, PARP1, CARMIL1, RFWD3, TERT, RTEL1, SENP7, TERF2, MOB1B, DCAF4, ATM, POT1, NAF1, PRRC2A, MPHOSPH6

Column: pgen.1009078.s007.docx-0-S4_Table_Associations_of_telomere_length-associated_variants_from_Taub_et_al_2019_with_autosomal_SCNAs
Caption: **S4 Table**  Associations of telomere length-associated variants from Taub et al. (2019) with autosomal SCNAs.(DOCX)  Click here for additional data file
Genes (17): RPN1, TERF2, SAMHD1, ZNF676, DCAF4, TERT, POT1, SH3PXD2A, TCL1A, TERF1, RTEL1, NAF1, RFWD3, CHKB, OPRK1, TINF2, ACYP2
